Paper: PMC12698791 (part 2 of 2)
Source: Rummagene, which extracts columns of genes from supplementary tables. Genes are given as human symbols even where the study used another organism, and not in the table's order.

Column: 13402_2025_1122_MOESM6_ESM.xlsx-EPN4-gene2; 13402_2025_1122_MOESM6_ESM.xlsx-EPN4-gene_id2
Genes (104): KHSRP, CD47, ZRANB1, HEATR5A, MEIS2, L3MBTL4, NUDT15, KCNA6, UNK, TRUB2, GTF3C2, PDE4DIP, PSPH, THRAP3, GLI4, ASB4, MAEL, CCDC18, C1D, NRG4, ZNF227, ATP6V1H, RPS6KA2, CERS5, PEX19, CNPY4, RPE, PALLD, TGM3, ARF3, AFG3L2, IGFBP2, ZNF20, C7orf25, PLEKHA7, PINLYP, CEP162, ALOX15B, PPIE, MAK, PTPRM, DMRTC1, JAM2, LOC728743, HLA-B, RPS6KA5, SFTA2, KRABD1, FAM90A1, GNG5, ACVR2A, HSDL2, LRP2BP, DHRS1, HSPBP1, OSGIN1, IGLL5, TMEM176B, FBXO25, TPMT, GLRA2, CFAP210, CYGB, SEC14L5, PRKACA, RSAD2, PPM1K, TMEM170A, DMRTC1B, DNAH9, TRIO, CDC40, TINF2, OSER1, TYW1, MYO1E, CISD2, SNUPN, C16orf95, PTPN20, KCNMB2, FHL2, PPHLN1, CHST7, ST8SIA1, ELOVL1, VSIG8, CLTRN, CABCOCO1, FAM174B, IGSF5, TM6SF1, NECTIN1, GNG2, LBH, TEX14, KCTD5, CD99, FBXL2, P2RX4, ZNF587, UBXN11, FARSB, RMP64

Column: 13402_2025_1122_MOESM6_ESM.xlsx-EPN5-gene1; 13402_2025_1122_MOESM6_ESM.xlsx-EPN5-gene_id1
Genes (83): POLR2J2, CBR4, TMEM200C, PTRH1, TRAPPC11, ZNF25, DTD2, BAALC, PPP1R3F, CCDC14, PPP1R10, UCHL3, FTCDNL1, B3GALT5, RBMX, RPS3A, FBXO31, FBXO46, CSNK1E, HSPBP1, THOC3, NAA60, B4GALNT4, IRX5, PTK2, NUCB2, CDR2L, RND2, TGFB1, SUPT16H, PCARE, CNOT12, UPK3BL1, C2orf76, ATN1, MZT2B, SPTAN1, POLD3, FBXO42, RNF135, PCDH10, CTBS, H2AC6, GSTM5, RABGGTA, PIRT, TMEM14B, NOS1AP, NDUFS6, WBP1L, FOXB1, SUPT6H, PPP2CA, VAMP1, PRTFDC1, SNAP23, EGLN2, MED4, SMIM26, KCNJ10, ANKRD37, BSDC1, MZT2A, MRPL35, TUBB6, CBX6, FABP5, SDHAF2, PLEKHO2, ZNF257, COX14, HOMEZ, ADCY8, NUPR2, IGSF5, SPATA6, EPN2, GCSH, ATG10, EHD3, ARHGEF4, CIMIP6, LDLRAD3

Column: 13402_2025_1122_MOESM6_ESM.xlsx-EPN5-gene2; 13402_2025_1122_MOESM6_ESM.xlsx-EPN5-gene_id2
Genes (78): SAXO4, PRRC2A, C16orf95, RHBDL2, C1orf226, OLFM2, MAP3K2, DTD1, HSPBP1, HOXC8, SEC22C, SKP1, LDB1, SH3D19, HNRNPUL1, L3MBTL4, RNF168, SKI, IGLL5, DPH1, DDX46, DMRTC1B, KAZN, LSAMP, MRPL58, ECPAS, CISD2, C16orf46, CAPN7, ARHGEF4, IFT38, PCP4, MMP14, PALLD, BRCA1, CYP17A1, SH3BGRL2, CREBZF, APMAP, RMP64, TAOK1, TYW1, HOXD11, HLA-B, ZRANB1, STXBP1, ZHX3, TUBB2B, NCOR2, LRP2BP, NAP1L1, RNF212B, ANKDD1A, RPS23, GNG5, DHRS1, RPS27L, LMO7, PRR5L, IQSEC1, LYSMD1, PSPH, SNRPD2, TMEM238L, MAK, CD72, PSMG4, CHST9, PDE1A, OVCA2, FAM90A1, CERS5, ATG4C, ATN1, LRRC57, IGSF5, AFG3L2, EIF3E

Column: 13402_2025_1122_MOESM6_ESM.xlsx-EPN6-gene1; 13402_2025_1122_MOESM6_ESM.xlsx-EPN6-gene_id1
Genes (129): QARS1, SPHK1, PCIF1, EXOC7, PSMA5, HOXB9, PCDH10, NUPR2, TPST1, CCDC90B, KCNQ2, AP3S2, IFFO2, CCDC85C, FBXO31, RABGGTA, ZBTB17, TMEM14B, ZFP41, LRRC41, IGSF3, FOXB1, GRIK3, KAZN, NEK9, NOTCH2, ACOT7, MED4, MZT2A, BRD2, ATG10, HSPG2, TBX15, PIEZO1, UBA2, PXMP4, ZER1, GNB1, RNF122, RBMX, KCNJ10, IGFBP2, CTBS, ST3GAL4, SOAT1, CHCHD10, BBS9, CSNK1G2, EIF4G3, TXLNA, TUBB6, SEC62, SLC22A23, MARCHF2, RHOBTB2, EDF1, PROM1, HOXC10, FAM78B, EPHB2, NOC2L, ARPIN-AP3S2, PARK7, GPX7, OCIAD1, MEAF6, RBFA, CASP9, RNF135, ZNF800, CDKN1C, ZNF655, PRKACB, MED13L, LRRC3, PCDH12, ZC3H15, PPP1R3F, ACADM, MAP1B, ECE1, KCTD11, PDHX, PHF13, PLEKHA7, WBP1L, INTS11, ZNF586, SDHB, MMP17, TGFB1, COX14, ZNF814, PTRH1, PHACTR4, CHST7, CHCHD5, CCDC32, KIAA0319L, NBPF1, POLR1D, TMEM234, CAMTA1, FOXF2, SMDT1, SLCO4A1, CCNT1, SUMF1, TAF7, MRPL21, UTY, BAZ1A, KIF17, GNL3L, CMTM4, CMPK1, IRX5, CCDC13, MLYCD, RCC2, TYSND1, CROCC, HOXC12, HOXD11, KLHL21, ERI3, MZT2B, TSLIG1, PDE6B

Column: 13402_2025_1122_MOESM6_ESM.xlsx-EPN6-gene2; 13402_2025_1122_MOESM6_ESM.xlsx-EPN6-gene_id2
Genes (108): SHISAL2A, NUDT15, GSX1, EPB41, AGAP3, ARHGAP5, PDCL3, SARS1, HNRNPUL1, RMP64, UBXN2A, WNT5B, WTIP, SEC62, TIPRL, SON, TMEM125, PSPC1, TMEM87A, CMTM2, CERS5, ZBTB17, CLPP, CKLF, BRD9, PCDH12, WWP1, CAMTA1, CHST9, TMEM91, VPREB3, PUM1, GLI4, GNB4, DHRS1, VMO1, FGD5, YAP1, CYP17A1, KIRREL3, HHATL, NUDC, PRDM16, COL11A1, RPL22, TENM4, PHC1, PARK7, RPS23, HGS, XPO1, MICOS10, SLC9A7, LMLN, TYW1, LRRC41, YPEL1, RHOBTB2, MACF1, NBPF1, PPP4R3B, NADK2, FAM90A1, KIF17, NKAIN2, TENT5B, AGBL4, C16orf95, CBX3, PSPH, LSAMP, MRPL57, AIFM2, CISD2, RNF149, CAP1, NOC4L, HLA-B, SERINC2, PLK3, TMEM225B, STXBP1, GRIK3, BAG1, IL17RA, OOEP, STK40, ZNF587, PSMG4, PPIL2, HOXB7, CD99, MAGI2, TMEM144, DMRTC1B, GNG5, PINK1, ZBTB8A, MAK, IGFBP2, AFG3L2, TRNAU1AP, PRPSAP1, PEBP4, PHPT1, BAZ1A, PLSCR4, YY1AP1

Column: 13402_2025_1122_MOESM6_ESM.xlsx-EPN7-gene1; 13402_2025_1122_MOESM6_ESM.xlsx-EPN7-gene_id1
Genes (126): PLEKHO2, TRIM2, RPS3A, DCAF1, CLTA, XPO7, DEMA1, ARMCX4, CBX7, RNF130, CTU2, PRRC2C, SUMF1, SMAP2, SDHAF2, NDUFC2, SPDYE18, CCDC14, ILDR2, SLC16A10, NUPR2, NUCB2, PDIA4, CDKN1C, RABGGTA, NR2F2, ANGEL1, SNAP23, HOXC4, FABP5, NCK2, PCTP, TPST1, SH3BP2, DPH6, PPP1R3F, VAX2, FKBP11, RNF187, TMEM14B, PTPA, RAB1A, MAP2K5, IGSF5, SMAD7, PCARE, RPTOR, ZNF800, ZNF814, RPL37A, DNAJC17, SEC62, CREB5, FAM174C, GABARAPL1, MTERF1, WBP2, TGFB1, MZT2A, RABGAP1, EP300, PCED1B, OTUD6B, ZDHHC22, MALRD1, MSRB2, CMTM4, HOXC10, MLYCD, ARRDC1, COX14, CTBS, NDUFC2-KCTD14, EIF5B, CHCHD10, HOXB9, PIGC, ZNF662, NOS1AP, PLEKHA7, N4BP2L2, PEX1, CLEC4F, CHST7, DEXI, NBPF1, RHOT1, COA5, ATN1, RBFA, HPRT1, NRCAM, ZNF514, GPATCH2L, SIN3A, UTY, HSFY1, L3HYPDH, ADGRA3, WWC3, ZMYM5, FOXB1, DNAJB6, C22orf39, FBXO31, MMP17, ARFIP2, BAG6, TMSB15B, SVIL, SPACA9, PCDH10, PHRF1, PHOSPHO2-KLHL23, KIAA1328, HIC2, TUBB6, NEDD8, CPD, MICALL1, GPX7, HSFY2, INKA2, MZT2B, TDRP, RNF135

Column: 13402_2025_1122_MOESM6_ESM.xlsx-EPN7-gene2; 13402_2025_1122_MOESM6_ESM.xlsx-EPN7-gene_id2
Genes (97): VMO1, FLNA, TMEM91, LRRC69, FRMD4B, NUDT15, RMDN3, RRP1B, ACTR1B, DRD4, SLC1A2, NOC2L, ANKDD1A, VIPR2, PSPC1, SLC9A7, MLLT3, C16orf95, OSGIN1, SEC62, MXD3, BZW2, C1orf226, NOC4L, SMARCA2, ARMCX3, PSMA2, RMP64, CKAP2, AVL9, FBXL14, SHISAL2A, SAXO4, ZNF587, LMLN, PSMG4, KLRD1, MND1, SLC39A11, FAAP100, POLR2F, MAK, TYW1, SKOR1, RBFOX1, ANGEL1, HECTD3, GRB14, CDCA7, NIPSNAP2, BCOR, AFG3L2, GNE, HOXC6, KRABD1, SMDT1, DNM3, CD99, CELF4, ATP6V1B1, CDH6, DHRS1, MYO18A, VPREB3, LRRC57, ATN1, TAOK1, TEAD1, CNTROB, ARMCX1, CKLF, CERS5, FAM90A1, GNG5, N4BP2L2, OFD1, HLA-B, POLR2B, FBXO25, PSMB10, PI4KA, PCYOX1L, MUC20, FIGLA, CCDC18, GGCT, HOXA5, ITGA7, NPM2, RAP1A, SH3D19, PIM1, NBPF1, EIF5B, IER5L, PSPH, HOXB7

Column: 13402_2025_1122_MOESM6_ESM.xlsx-EPN8-gene1; 13402_2025_1122_MOESM6_ESM.xlsx-EPN8-gene_id1
Genes (110): HIPK3, PLOD3, COX14, SRRM4, PGP, CTPS1, KIAA1191, ZNF662, RPS14, FBXL5, NUPR2, GALNT8, STMP1, UMAD1, CCDC136, NDUFB9, CFAP45, PASK, SPCS2, ZNF235, EGLN2, S1PR3, NUDT4, TAF15, TDRD9, ZFR, RC3H2, IGFBP2, SNX24, NPRL3, MSI2, ROPN1L, PPP1R3F, MICALL1, ANGEL1, ZNF814, MAFA, RABGGTA, ADGRA3, RIMBP2, SPAG1, FRMPD3, NOS1AP, RNF216, ANKRD37, MEGF11, RPL37A, ZNF440, RHOBTB2, CSRNP3, TSC2, GBP1, NCOA1, LONP2, TMEM14B, TUBB6, WASF2, UBN2, PYGL, MISP3, TMEM187, XTBD1, PLXNB1, ZNF174, MZT2A, PPP2R1A, MLYCD, PHF14, MMP17, RAB40A, KRABD5, COPZ2, ATP5F1E, ZNF655, MAP3K8, RBFA, POLR2J3, NBPF1, TEDC1, HADHA, HPRT1, ACMSD, MAP3K3, CIAO2B, FAM221A, SGK1, RCC1L, MOB3B, C2orf81, RHOT1, MXRA7, PCARE, KRABD1, RORC, URB1, NSD3, ARMCX4, UPK3BL2, DAND5, COG1, DHX32, RBM8A, BLCAP, IRX3, ZC2HC1A, TTLL3, HACL1, TBPL1, CFAP161, KIAA1328

Column: 13402_2025_1122_MOESM6_ESM.xlsx-EPN8-gene2; 13402_2025_1122_MOESM6_ESM.xlsx-EPN8-gene_id2
Genes (110): TCEAL1, CD99, ZBTB7C, ACOT1, COPA, SPAG1, ZNF587, CYGB, LMLN, PEBP4, BRWD1, IFT81, ZFP36L1, POLR2F, ACO2, DRG1, AK3, GADD45GIP1, AHNAK2, PLIN3, RBBP4, CERS5, CDK14, FAM90A1, ISY1, MAPK1IP1L, ATP6V0A1, SLC13A4, MARCHF2, PRKACA, CDK2, PCGF3, PRPS1, MMP17, CELF4, GASK1A, CD320, HLA-B, RERGL, GTF2IRD2, SH3BGRL2, KCNA6, PEX19, PHF14, ZNF227, EIF1AY, RCC1L, C1orf226, PPIC, PTPRG, TSR2, SSBP1, MID1IP1, FAM13B, PPM1B, KIF3B, ACP6, GVQW3, MAK, TYW1, TMEM121, CD72, RASA1, STRBP, CCDC18, IL16, TMEM225B, NRG4, RAB11A, ANGEL1, C2orf81, PSPH, PPP1R14B, SPACA6, GALNT1, LDLRAD4, OSGIN1, RNF38, PTPN20, RNF19A, TPPP, HOMEZ, HSPA12A, KRABD1, RASA4B, ARMCX1, ASPG, KCMF1, AFG3L2, NBPF1, GNAI1, DMRTC1B, PSME3, DHRS1, NUDT15, IGFBP2, CCDC102A, MIS18A, SCMH1, COLQ, LRP2BP, TSPAN6, SHKBP1, DNAAF19, FAM131A, ANAPC13, SOX9, PLEKHM1, VSIG8, HSPB8

Column: 13402_2025_1122_MOESM6_ESM.xlsx-SE1-gene1; 13402_2025_1122_MOESM6_ESM.xlsx-SE1-gene_id1
Genes (95): ITGB8, TRDN, POLD3, HOXC10, FBXW7, FYN, RPS6KA2, PDE4DIP, MOCS2, SLC46A3, RNF135, ZNF221, SHISA5, THBD, INPP1, MASP1, PTCHD4, OPHN1, TPCN2, MAP7, MED4, CAPN5, ATP8B4, SUPT3H, PTPRK, DPH6, PABPC1, SH3BGR, JCAD, RABGGTA, CCDC90B, CLSTN2, ZNF507, CCDC181, ROBO4, MAML1, MZT2A, UST, SESN1, ATG10, WDFY2, EDF1, NCBP3, AGPAT4, CFAP91, EZR, THOC5, PPP1R3F, C2orf81, RPL37A, SDHAF2, GRIK2, CBR4, EYA4, S100A16, GET1-SH3BGR, SIK2, RASSF2, ZMYND10, SLC22A23, AFG1L, LLGL1, ACAD9, PTPN12, ATP5F1B, HSPBP1, PPP1R12B, PDSS2, CTNND1, FOXB1, FAIM2, EIF5B, AKAP7, GARS1, SYNE1, NELFE, RHOBTB2, CTBS, KIF13A, FOXO3, PDPN, ADCY8, CHST11, SLC41A1, PDIA4, EHD1, ADRM1, TMEM14B, PDE7B, COX14, RPS3A, PRPF40A, PCARE, AMY2B, CHD9

Column: 13402_2025_1122_MOESM6_ESM.xlsx-SE1-gene2; 13402_2025_1122_MOESM6_ESM.xlsx-SE1-gene_id2
Genes (84): BCAT2, RHBDL2, NOLC1, MDFI, ING5, CMTM5, CDC42BPB, BABAM2, CSNK1G3, OPA3, PEBP4, TRDN, UTRN, CHADL, RPS23, RMP64, RNASEH2B, MGP, HECTD4, HSPBP1, COPB1, SLC38A10, DSE, MED31, MAK, RPS10-NUDT3, NBPF8, ADSS2, TAOK1, HOXC6, UBE2Q1, NUDT21, ANKRD42, NF2, CUL4A, PALLD, CST3, CERS5, CDK19, SPAG7, SLAIN2, CNOT6, POLR2J, ASPH, SAMHD1, SUPT3H, USP9Y, DNM1L, NUDT3, POMP, DHRS1, PTCD3, SLC38A3, GNG5, SH3D19, RABGAP1, ABRACL, DPH2, TYW1, C2orf81, STK39, CIAO1, CYGB, EIF5B, TMEM184B, PHPT1, LSAMP, BCDIN3D, ZBTB20, NUDT4B, HIVEP2, ZNF155, SERPINE1, EXOC7, CNOT11, SNX3, HIBCH, BACH2, AMOT, EGLN2, TMA7, PYGM, NR1I2, DMRTC1B

Column: 13402_2025_1122_MOESM6_ESM.xlsx-SE2-gene1; 13402_2025_1122_MOESM6_ESM.xlsx-SE2-gene_id1
Genes (93): BRSK2, THOC3, TMEM237, MDH2, BCL9L, BTBD9, EPN1, SDHAF2, TRDN, COX14, FAM78B, BAZ1A, YBX3, ARHGEF25, TPM3, CAMK1, SHISA5, WBP1, TMED7, POLD2, ZNF91, LUC7L3, ARID1A, RHBDL2, HNRNPR, RBFA, KCNJ9, NRXN2, RAB7A, MZT2A, SV2A, IP6K2, ETFBKMT, ATG16L2, RTKN, MTMR3, EFNA1, SCPEP1, TMEM167A, PRTFDC1, UBXN6, TENT5A, PHRF1, NSUN4, TGFB1, GPANK1, FRYL, AZIN1, DNAJC5, CLGN, ABR, VPS13A, EDF1, LAMP2, RHOT1, CLDN5, NLGN2, UBXN11, ADCY8, PPP1R3F, EGFL7, SUMO3, UQCRB, PLCD3, BYSL, CAPN2, CCNT2, STRN, ATP6V0E2, CTBS, PPP6C, RPL37A, ZNF814, ARMCX4, BORCS8, SIN3A, CFAP210, SEC62, USP39, ACYP1, CHCHD5, RNF135, SDHC, RPN2, UFM1, GCLM, NUDT4, SCGB2B2, DCAF12, EIF4G3, SPARCL1, SMC1A, DSCC1

Column: 13402_2025_1122_MOESM6_ESM.xlsx-SE2-gene2; 13402_2025_1122_MOESM6_ESM.xlsx-SE2-gene_id2
Genes (86): LOXL1, SMUG1, ADO, CERS5, NUDT15, FAM181B, SORT1, GDA, GNG5, CGGBP1, DCLRE1C, PHPT1, FAM219A, BAZ1A, TRDN, EPN1, CAPN5, FAAH, UBE2N, NSD3, ZNF587, PCDH9, PSMD10, KLHL11, NIPSNAP2, LUC7L3, ABR, B3GAT3, FOXRED2, NOP9, CIDEB, NUPR1, TPPP, KCNJ8, HSPA8, CCNI, HM13, JAG2, TBC1D17, ARMCX1, IFI27, NQO1, ZHX3, EMC10, CCDC18, NPIPA2, DTNB, CFAP210, TAOK1, HNRNPUL1, ARB2A, CNP, TYW1, RBM12, NPIPA3, FAM90A1, PTAR1, SGTA, PDZD11, DRD4, GTF2H5, ASTN1, ARPP19, CTXN1, CPNE2, GPSM1, ARID1A, CRBN, TCF3, AKAP8L, PAAF1, BACC1, KHSRP, SAMD8, SAT2, ATP1B2, TMA7, HLA-B, TNFSF12, UBXN11, CDC42EP4, MLIP, ARHGAP1, SEC62, ZNF768, RASGEF1A

Column: 13402_2025_1122_MOESM6_ESM.xlsx-SE3-gene1; 13402_2025_1122_MOESM6_ESM.xlsx-SE3-gene_id1
Genes (155): C2orf81, GOPC, EPG5, CCDC170, NCOA7, DCPH1, FBXO9, PPIL4, H2AC6, PACSIN2, PCARE, HTR1E, RPL14, CHCHD5, CD164, SNX9, PIGC, LRP11, ZNF800, ADGRA3, KLHL32, VSTM4, PGM5, PNISR, AIG1, MAP3K5, ACSS1, NUPR2, PEX7, HOXD11, L3MBTL3, SOBP, MAP4K5, DSEL, ROPN1L, LTV1, SDHAF2, RNF146, RABGGTA, EFHC1, SEC24A, MYO6, COX14, RBFA, S100A16, B3GAT2, RMND1, ELOA, IFNGR1, EIF3C, POLR2J2, INPP1, TMEM242, LRRIQ1, NRL, TMEM14B, MAP3K4, MPDU1, PDE10A, AGPAT4, ADCY8, SEC63, PTPRK, ANKRD6, MICALL2, MTCL3, SFT2D1, ADGRB3, TCP1, PDE4DIP, NOS1AP, RSPH3, MAP7, CTBS, CYB5R4, LAMA2, RHBDL2, EGLN2, PDE7B, MFSD1, MPC1, SENP6, EEF1AKMT2, ENPP1, FTCDNL1, HBS1L, TXLNB, SLC30A5, EIF3CL, PREP, NBPF1, ENPP5, RPL37A, FOXO3, TMEM182, CSRP2, ZNF814, EYS, DPH6, ADGB, FOXB1, POLD3, ANKRD37, IFI44L, HACE1, ATG10, ADAT2, TMEM181, MZT2A, MRPL49, FAM135A, MLYCD, RBMX, CDC5L, KLHL5, ZNF772, FUT9, SMOC2, RPS3A, HDGFL3, GRIK2, ME3, HSP90AB1, HOXC10, UBE2J1, SYNE1, HEBP2, PCDH10, RGS17, UPK3BL1, RHOBTB2, SGK1, HSPBP1, PHF3, MDN1, ZNF717, PFKFB3, HECA, TDRP, PPP1R3F, RHOT1, LMBRD1, TRDN, CBR4, TMEM200A, RRAGD, BACH2, IBTK, LPA, REPS1, TBC1D32, MED23, C12orf56, PTPRT, BCLAF1

Column: 13402_2025_1122_MOESM6_ESM.xlsx-SE3-gene_id2
Genes (99): ZNF106, DMRTC1B, RPL14, PACRG, COL1A2, ADGRA3, PMPCB, MTHFD1L, CERS5, LRP2BP, ADGB, ALX3, SH3BGRL2, PTPRM, SERAC1, PSPH, MAK, CDK19, CLN6, LAMA2, RNF213, CST3, ARID1B, MAD2L1BP, NCSTN, SYNE1, SFTPD, MRPL13, KLHL32, HSPBP1, RMP64, PEBP4, MCHR2, IBTK, ZHX3, ZNF587, HECTD1, NUDT15, HIBCH, C1orf226, EYS, ATG4C, GNG5, CLTRN, ADGRB3, NT5DC1, TRDN, SH3D19, PPHLN1, DHRS1, PALLD, PRDX5, CLIC5, AIG1, CCDC28A, TYW1, KHDC1, PTPRK, PEX19, RMND1, HEY2, VN1R1, LSAMP, ARHGAP32, FAM186B, PDE10A, LMLN, PHF3, FBXO25, APMAP, FNDC3A, ARFGAP3, GARNL3, ZNF704, DNM3, DYM, SUPT3H, FAM53B, TMEM184A, ATP6V1C1, MAP7, PRKN, NDST1, OOEP, FRMD4B, HOXC8, NBPF1, NUDT4B, SASH1, CYGB, ARL17B, FAM90A1, C2orf81, KAZN, TM6SF1, UST, CABIN1, RPS23, AGAP3

Column: 13402_2025_1122_MOESM6_ESM.xlsx-SE4-gene1; 13402_2025_1122_MOESM6_ESM.xlsx-SE4-gene_id1
Genes (140): EPM2A, RBMX, PCARE, RANBP9, RMND1, VAMP1, MRPL44, HOXD11, UBXN11, KIF13A, POLD3, TPCN2, ZFP41, PDE10A, PDE4DIP, SYNE1, PAXBP1, ATG10, MZT2A, CCN2, HDGFL3, THAP5, SDHAF2, SPATA7, SLC2A9, PTRH1, FOXP1, MLYCD, SMDT1, PHF14, TRDN, CMTM4, MFAP3, ZNF417, TADA2B, RABGGTA, COMMD6, RNF135, FOXB1, RTN4IP1, C12orf60, LRFN2, PFKFB3, COX14, RHBDL2, WDSUB1, MILR1, DTD2, CCDC32, TMEM229A, THOC3, CILK1, ZNF589, NUPR2, UTY, MTG1, MZT2B, FTCDNL1, PTPA, CASKIN1, UMAD1, SMIM26, AIG1, SLC43A3, ZNF800, SPHK1, ARMC2, OTULIN, LRRIQ1, LMBRD1, C2orf81, ZNF235, GMNC, SLC7A11, UTP23, ZNF772, CFAP45, PIGC, H2BC18, NR1H2, CIMIP6, DPH6, IRAK1BP1, ROPN1L, H2AC6, GUF1, ALG12, MRPS10, CYFIP2, ADCY8, NT5DC1, TMSB4Y, SHISA5, TDRP, EIF2A, SLC39A7, UST, COL21A1, MED4, TMEM107, IGSF5, CHD1L, SFT2D2, PPFIA1, CHCHD5, NOS1AP, PRDX6, CMPK2, KRT10, RPS3A, NAB2, CFAP210, UBR2, URB1, PLPP4, TMEM14B, ZNF717, METTL6, SCAF8, INPP1, LUC7L3, NDUFAF6, KCNJ10, ZBED5, C12orf56, ANKRD37, ARMCX2, SEC62, EDF1, CHAMP1, SWI5, SLC25A51, MTRR, ELF4, ZNF451, PPP1R3F, UBE2G1, PLEKHO2, ZNF582, PCDH10

Column: 13402_2025_1122_MOESM6_ESM.xlsx-SE4-gene2; 13402_2025_1122_MOESM6_ESM.xlsx-SE4-gene_id2
Genes (149): PPIE, B4GALT5, PPHLN1, TYW1, SEC62, ACBD5, MAPK10, YIPF7, SEM1, NR1H2, DCHS2, SAXO4, PRPSAP1, PDE4DIP, CHST9, C4orf36, PSPH, THRAP3, HEATR5A, FAM90A1, NDST1, AMOTL1, PRG2, FBXO9, CCDC18, SESN1, PHIP, ARL17B, ARMCX3, EXOC2, SMOC2, HIBCH, VSIG8, FNDC3A, LMLN, MAK, ANKDD1A, ATP6AP1, PNPLA8, BAG6, RPS27L, NUDT4B, PTPRT, GLYATL2, FAM174B, DCAF10, RBFOX1, ZNF814, C2orf81, KRT10, SFTPD, TMA7, MRTO4, CCAR2, PEX19, THAP4, FAM186B, RSAD2, HSDL2, MRE11, AKIRIN2, PCP4, LUC7L3, NUDT15, GSE1, FGD5, RASA1, MIS18A, LSAMP, CST3, NEGR1, TRUB2, CD99, LRP2BP, UBXN2A, GLI4, CKLF, TM6SF1, DENND11, ZNF227, DMRTC1B, GRM1, CFAP210, CDC42SE2, STAG1, MIDN, C20orf96, TRDN, TTK, TLCD3A, CYGB, DCPH1, DNM3, SCART1, DTD1, RAB33A, BTN3A2, FBXO25, NR4A3, STXBP1, MSX1, COL21A1, ZNF749, ZBED4, IER5L, FRY, BTN3A3, PHPT1, DHRS1, CERS5, SH3D19, RIN2, PSMD7, UBE2E3, C1orf226, TXLNB, B2M, CISD2, HNRNPA1L2, ATG4C, PTPN21, RPS23, TMEM176B, TNFSF4, NRG4, UBXN11, MLLT6, PPP1R14C, MVP, ZSCAN5A, OSGIN1, GUCA1B, CTNNA1, AGAP3, CRYBG1, PHF14, CD72, TMCO6, IRF1, AEN, PLPP4, TNS1, TBX19, PSD2, RMP64, ACO2, POLG2, RNF213, VAMP2

Column: 13402_2025_1122_MOESM6_ESM.xlsx-SE5-gene1; 13402_2025_1122_MOESM6_ESM.xlsx-SE5-gene_id1
Genes (92): HCLS1, EPG5, C2orf81, CHSY1, UTP23, CMTM4, ARMCX4, FBXO31, SNAP23, ADCY8, NUPR2, SHISA5, NOL4L, PHF14, TRDN, SEC62, FOXB1, TMED9, SDSL, ANKRD37, SNRPA, IL13RA1, NR2F2, PCARE, FKBP11, PDP1, FAM184A, COX14, MTERF1, SYT11, PIGP, SLMAP, CBX7, PTPA, SDHAF2, ARMCX2, GIMAP2, CLECL1, EIF5B, RABGGTA, GCSH, FAM229B, BBS9, ZFP41, RHOT1, SWI5, BAZ1A, GOLPH3L, ZNF25, ARL10, CLDN12, CTBS, AAMDC, CHCHD5, TPST1, IRX5, NUCB2, PCDH10, HLA-G, RBMX, SMARCB1, AZGP1, GTF2H5, HSPBP1, P2RX6, MT1X, CREB3L2, WBP1L, ATG10, BBOX1, ZNF814, SLC26A6, ADGRL1, IQCE, MZT2A, PSPH, MZT2B, PTPRM, CCN2, SMDT1, TENT5A, IFI27L1, RNF135, YTHDF1, TPRN, CFAP210, CCAR1, BAALC, TMEM14B, CCSER1, PPP1R3F, RPL37A

Column: 13402_2025_1122_MOESM6_ESM.xlsx-SE5-gene2; 13402_2025_1122_MOESM6_ESM.xlsx-SE5-gene_id2
Genes (74): CX3CR1, IER5L, NUDT15, ZNF587, GIMAP1-GIMAP5, PSPH, DHRS1, ESYT1, CKLF, DENND11, LRRK1, INTS4, TRDN, HSPBP1, HBG2, SLCO3A1, CST3, IFI27, LRRC57, FGD5, MCM9, HSDL2, ITGB1, DUSP26, PDE4DIP, RALB, RPS23, CERS5, GIMAP1, PHF14, C16orf46, TMA7, LRP2BP, JPT1, RMP64, BAZ1A, LRP10, LSAMP, FNDC3A, CDH17, MAK, ARMCX1, TYW1, PPHLN1, HCLS1, LAMA1, GNG5, C2orf81, ARMCX3, DMRTC1B, TRUB2, GLI4, EEF2K, RHBDL2, CFAP210, CCAR1, GJC3, HLA-B, C16orf95, CLTB, HNRNPC, SGMS2, MT1X, RAD21, CYP17A1, TPCN1, TMEM245, TBC1D16, PSKH1, FAM90A1, DBN1, SURF4, EIF5B, SEC62

Column: 13402_2025_1122_MOESM6_ESM.xlsx-SE6-gene1; 13402_2025_1122_MOESM6_ESM.xlsx-SE6-gene_id1
Genes (135): SDHAF2, FBXO31, ZIC4, TPST1, UMAD1, CHSY1, SMIM26, HSPB8, ATXN3, SOD2, ZNF91, EDF1, NSUN4, ME3, CHST7, TERF2IP, NR2F2, ZW10, NUDT18, TOB2, NBPF1, DNAI1, DET1, DYNC1H1, EGLN2, TMEM14B, NADSYN1, TGFB1, COX14, ALG12, ZXDB, FTCDNL1, MRPS10, NOS1AP, RBMX, RHBDL2, ZCCHC17, TSLIG2, EPM2A, SNX24, PITRM1, NRL, POLD3, SPHK1, FKBP14, SLC35F1, NR1H2, ZNF621, RAI1, SEC62, SWI5, PHOSPHO2-KLHL23, HACL1, ANKRD37, CLN5, ZFP41, ADCY8, OGG1, ZNF586, AMY2B, SLC25A51, HSPBP1, CMTM4, ZNF25, TMEM182, PDP1, SNAP23, SELPLG, HSPD1, ZNF81, ATG10, C2orf76, CGGBP1, HLA-DRB5, PLEKHO2, TMLHE, CIMIP6, SHISA5, STXBP5L, USP34, RPL37A, CHST6, HIPK2, RASA4, MZT2A, HEXA, FABP7, HLA-F, TOLLIP, ZNF782, DBNL, PACSIN2, ZNF814, SCAMP2, QKI, UBXN2A, PDXK, ARL16, CHCHD5, RNF135, MLYCD, PDE4DIP, CFAP210, C2orf81, NUPR2, CTBS, MZT2B, CBR4, TPCN2, CLDND1, DTD2, TRMT44, TLR4, SLC2A9, RPS3A, HOMEZ, MED4, TENT2, PCTP, PHOSPHO2, CCN2, ACSS1, ABCF3, PLEKHA7, ZNF709, S100A16, IRX5, PCARE, ZNF493, LYSMD1, SSR1, TRDN, SOCS5, ZZZ3, MAP2K5

Column: 13402_2025_1122_MOESM6_ESM.xlsx-SE6-gene2; 13402_2025_1122_MOESM6_ESM.xlsx-SE6-gene_id2
Genes (121): MAK, PNPT1, RFX2, CYGB, HSDL2, RRP1, TMPRSS5, SH3BGRL2, ZHX3, CISD2, ANKFY1, HSPD1, PHPT1, FAM90A1, FGD5, CLEC2D, NUDT4B, TEF, SEC62, DMRTC1, AEN, NRG4, RASA1, FAM186B, RPS23, SEMA6C, PCGF3, HNRNPUL1, TMCO6, C16orf95, TOM1L2, PPIC, DMRTC1B, ZBED4, PGM2, TMEM170A, SEC22B, TMA7, PSPH, MGLL, HEATR5A, NDST1, C1orf226, PALLD, ANKDD1A, ZNF182, RNF212B, TRDN, HLA-B, FHIP2B, FAM174B, GUCA1B, TMEM176B, CFAP210, NUDT15, CERS5, SLC9A7, CCDC18, ARL17B, LRRK1, LRRC57, IRF1, EIF3E, MRPL46, SPNS1, CKLF, UPK2, SAXO4, FAM234A, NR1H2, C2orf81, TRUB2, NBPF1, PRPSAP1, OXLD1, GNG5, GSTO1, COLQ, LRP2BP, FAAH, SFTPD, ZRANB1, TMEM119, APMAP, ZNF587, LMLN, TADA3, DCAF10, RMP64, MFSD2B, UBE2D2, CHST9, SKOR1, DTD1, SH3D19, FHL2, HNRNPA1L2, ANAPC7, RGS12, TNFSF4, ZNF443, RBFOX1, ZNF510, CST3, IGLL5, MYRIP, PTPRT, CD72, RAB1A, TYW1, CYB5R1, FAM219A, PPIE, POLR2J, GSE1, SNX3, LSAMP, ARFGAP3, GLI4, HSPBP1, CDH17

Column: 13402_2025_1122_MOESM6_ESM.xlsx-SE7-gene1; 13402_2025_1122_MOESM6_ESM.xlsx-SE7-gene_id1
Genes (169): SNAP23, NUPR2, COX14, NUP88, SAMM50, ZNF655, RPL37A, FOXO3, SLC2A12, TAB2, GCSH, FBXO31, GNL3L, PLEKHO2, POLR2J2, ARMCX2, SSR1, GPD2, ALG12, LEPROTL1, UBE3A, LRIF1, RPS3A, CTBP2, EIF5B, CHCHD5, GNS, NR1H2, S100A16, LRRIQ1, UTRN, SNX24, ZNF619, ZFP41, CHSY1, POLA2, SLC25A51, NFATC3, ENDOU, GALNT9, RNF135, TMEM229A, ITPR1, TMSB4Y, FAM184A, ACSS1, CEP43, RAD51B, FCGR2A, ADCY8, KRT10, IRX5, FOXB1, PRKN, TMEM14B, AHI1, SWI5, PLEKHA7, SHISA5, UMAD1, TRDN, BMF, PACRG, WBP1L, KCNJ10, THOC3, RHOBTB2, ZNF91, PHACTR2, SLC1A5, CARNS1, BID, CCDC32, MZT2B, ZNF736, CIMIP6, ANKRD37, PDSS2, RABGGTA, LSP1, AOPEP, NOS1AP, IER5L, UPK3BL1, CEP20, SEL1L, RSPH3, FABP7, ZNF814, GOLGA7, KRIT1, ZNF800, RPF2, EEF1AKMT2, ARID1B, NUCB2, GALNT8, CABCOCO1, SALL2, ZXDB, LIPT1, TBPL1, CCT4, VAMP1, DPH6, EIF3C, CDKL3, CCDC190, NBPF1, DLL1, UBXN11, PCARE, PCED1B, IRAK1BP1, SORL1, PDCD6IP, RHOT1, TMCO5A, UTY, LMNTD1, SEC62, BHMT, RNF146, ARHGEF10L, UST, ASPSCR1, TAF3, VPS53, IGF2R, YLPM1, EYA4, ANKRD6, RSPH4A, AGTRAP, H2AC6, MPZ, MAP3K5, CBX7, NDUFC1, SGMS2, INPP1, TADA2B, ROPN1L, PHF14, SDHAF2, PCDH10, ARPC5, SMDT1, CFAP210, C2orf81, TYSND1, SYCE2, SLC39A3, ZBED5, SYTL3, ARMC2, PKIB, SNX9, CTBS, PPP1R3F, UBXN2A, SERAC1, QKI, TUBB6, TNFRSF19, ASCC3, PDE4DIP, RUFY3, MZT2A

Column: 13402_2025_1122_MOESM6_ESM.xlsx-SE7-gene2; 13402_2025_1122_MOESM6_ESM.xlsx-SE7-gene_id2
Genes (147): CFAP210, SEC62, DMRTC1B, RHD, SPART, PPIC, C1orf226, TBC1D16, NRG4, LBHD1, CDC42EP2, SEM1, ZNF165, OPRM1, ARRB2, ANKDD1A, ZNF587, EIF5B, MAK, NFS1, TMEM225B, LMLN, DIRAS1, PEBP4, RMP64, RAB1A, PSMG4, CDK19, IRS2, RHBDL2, HOXC5, FAM90A1, TGM3, LRRC57, C11orf98, PPP1CA, HIBCH, C2orf81, LRRK1, TNNT3, RPF2, CYGB, UBE2E1, CBX3, DHRS1, PROX2, RFXANK, NR2C1, ENPP3, MRE11, NSUN4, NUDT15, PTCD1, METTL3, C16orf46, ARMCX3, FAM53B, ELAVL1, KCNA6, NDST1, ZBED4, GLI4, LRP2BP, ELAC2, RNF168, PCP4L1, FGD5, ZRANB1, CD53, MEA1, KRT10, THBS2, RAB32, PRKN, AIFM2, TNFRSF10B, DAP3, SNRPC, TBPL1, CST3, MTHFD1L, CUL7, CD99, SAXO4, GNG5, HLA-B, RAPGEF3, MRPL30, EXOSC3, PLA2G15, TAF3, ASCC3, TAOK1, SPTLC1, SLC2A12, HIPK3, TRDN, HTR2C, NR1H2, TMA7, PCGF3, SLPI, SLC35F1, SESN1, IPCEF1, DENND11, NBPF1, ADCK1, PEX5L, NR2C2AP, UBXN11, TRUB2, SLC25A25, RASA4B, ARHGAP17, PSPH, APMAP, PNLDC1, FGFR1OP2, MFSD2B, PPHLN1, CCDC18, LRRD1, FANCC, CERS5, PHF14, ZMIZ1, C16orf95, DEXI, ATG4C, MGARP, AFG3L2, CD99L2, AHR, BMF, CXADR, NUDT4B, RIN2, CYP17A1, PHIP, CABCOCO1, TBXT, SH3D19, RGS3, TYW1, FAM184A, ZHX3
